Gene lists read by software from the paper's tables and supplementary files (Rummagene). Names were converted to human gene symbols, whatever the organism studied; row order is not kept.

Genes (9): ALDOA, ATP5F1B, ATP5PD, CKM, COX5A, FABP3, GOT1, MDH1, TPI1
Column: 12983_2019_312_MOESM2_ESM.xlsx-Identification_quantification-Unnamed_48
Caption: proteins that were produced by hierarchical clustering from the MS1 quantitative-based (panel a) and **2**  Table S2. List of vastus lateralis proteins identified in 2D gel spots, and exhibiting a differential abundance between hibernating (winter) and active (summer) brown bears (Ursus arctos). (XLSX 53 kb)

Genes (311): A1BG, ACADM, ACADVL, ACTA1, ACTBL2, ACTG2, ACTN1, ACTN3, ACTN4, ADSS1, AGL, AHCY, AHNAK, AHSG, AIFM1, AK2, AKR1A1, AKR1B1, ALAD, ALB, ANKRD1, ANKRD2, ANXA2, ANXA3, ANXA6, ANXA7, APOA1, APOOL, ARL6IP5, ATP1A2, ATP2A1, ATP2A2, ATP5F1B, ATP5ME, ATP5MK, ATP5PD, BAG3, BIN1, BLVRB, BSG, C3, CA3, CAB39, CACNA2D1, CAMK2A, CAMK2D, CAND2, CAPN1, CAPZA1, CAPZA2, CASQ1, CAT, CAV1, CAVIN1, CCT4, CCT5, CD36, CES1, CFL2, CILP2, CKB, CKM, CLYBL, CMBL, COL1A2, COL6A1, COL6A2, COL6A3, COMT, COQ5, COQ9, CORO6, COX6B1, CPT1B, CPT2, CRYAB, CSRP3, DBI, DDX1, DECR1, DLAT, DLST, DNM1L, DPP3, DYNC1I2, ECH1, ECHS1, EEF1D, EEF2, EHD2, EIF4H, ENO1, ENO2, ENO3, ESD, ETFB, FABP3, FBN1, FERMT2, FETUB, FGA, FGG, FHL1, FHL3, FLNA, FLNC, FN1, FSCN1, GAPDHS, GCDH, GLOD4, GOT1, GPD1, GPD2, GPI, GPT, GPX1, GPX3, GRHPR, GSTM3, GYS1, HADH, HBB, HHATL, HIBCH, HNRNPA3, HNRNPH1, HNRNPK, HRG, HSD17B10, HSDL2, HSP90AA1, HSPA2, HSPA8, HSPA9, HSPB1, HSPB2, HSPB7, HSPD1, IARS2, IDH3G, IMMT, IPO7, ISOC1, KLHL40, L2HGDH, LAMB2, LDB3, LGALS1, LMCD1, LMNA, LRPPRC, LTA4H, LUM, MAB21L1, MACROD1, MSN, MT-CO1, MT-CO2, MT-ND1, MT-ND5, MTCH2, MTHFD1, MTX2, MYBPC1, MYH2, MYH4, MYH7B, MYH8, MYH9, MYL1, MYL11, MYL3, MYL5, MYOM3, MYOT, MYOZ1, MYOZ3, NDUFA10, NDUFA8, NDUFB10, NDUFB3, NDUFB6, NDUFB7, NDUFB9, NDUFS4, NDUFS7, NDUFS8, NID1, NIPSNAP2, NNT, NPEPPS, NQO1, NSFL1C, NUCLEOLIN, OBSCN, OGN, OPA1, OXCT1, PA2G4, PAFAH1B2, PARK7, PCBP1, PDHX, PDIA3, PDLIM1, PDLIM3, PDLIM7, PEBP1, PGAM4, PGK1, PGM5, PHB1, PHB2, PHKG1, PKM, PLEC, PNP, PPA1, PPIA, PPP1CB, PPP2CB, PPP2R1A, PRDX1, PRELP, PSMA3, PSMA4, PSMA5, PSMA6, PSMA7, PSMB1, PSMB2, PSMB3, PSMB5, PSMC1, PSMC2, PSMD1, PSMD13, PSMD14, PSMD8, PSME2, PYGL, PYGM, QDPR, RAB10, RMDN1, RPS2, RPS4X, RPS5, RPS7, RPSA, RSU1, RTCB, RTN2, RYR1, SAMM50, SAR1B, SCN2A, SDHA, SDHB, SELENBP1, SERPINB1, SLC25A11, SLC25A12, SLC25A20, SLC25A3, SLC4A1, SMYD1, SOD1, SPTA1, SRL, STIP1, SUCLA2, SYNM, SYNPO, SYNPO2, TAGLN, TCAP, TGFBI, THNSL2, TMEM109, TMOD4, TNNC1, TNNT1, TNNT3, TPI1, TPM1, TPM4, TPT1, TRIM72, TST, TTN, TUBB4B, TXNL1, UBA1, UCHL3, UMPS, UNC45B, UQCRB, UQCRC1, UQCRFS1, UQCRQ, USP5, VAPA, VCP, VDAC2, VIM, XIRP1, YBX3, YWHAE, YWHAG
Column: 12983_2019_312_MOESM1_ESM.xlsx-Identification-Unnamed_6
Caption: quantitative proteomics data (XIC), statistical analysis highlighted significant seasonal effects in the abundance of **1**  Table S1. List of vastus lateralis proteins analysed in hibernating (winter) and active (summer) brown bears (Ursus arctos) using a MS-based strategy. (XLSX 4373 kb)

Genes (690): A1BG, A2M, ACAA2, ACADL, ACADM, ACADS, ACADSB, ACADVL, ACAT1, ACO2, ACSL1, ACTA1, ACTB, ACTBL2, ACTG2, ACTN1, ACTN2, ACTN3, ACTN4, ACY1, ADH1C, ADH5, ADIPOQ, ADPRHL1, ADSL, ADSS1, AFM, AGL, AHCY, AHNAK, AHSG, AIFM1, AK1, AK2, AKR1A1, AKR1B1, AKR7A2, ALAD, ALB, ALDH1A3, ALDH1L1, ALDH2, ALDH4A1, ALDH5A1, ALDH6A1, ALDH7A1, ALDH9A1, ALDOA, ALDOC, AMACR, AMPD1, AMPH, ANK1, ANKRD1, ANKRD2, ANXA1, ANXA11, ANXA2, ANXA3, ANXA4, ANXA5, ANXA6, ANXA7, AOC3, APCS, APOA1, APOB, APOBEC2, APOH, APOO, APOOL, ARF1, ARHGDIA, ARL6IP5, ASPN, ATIC, ATP1A2, ATP2A1, ATP2A2, ATP2A3, ATP5F1A, ATP5F1B, ATP5F1C, ATP5F1D, ATP5ME, ATP5MG, ATP5MK, ATP5PB, ATP5PD, ATP5PO, BAG3, BDH2, BGN, BLVRB, BPGM, BSG, C1QBP, C3, C4A, C9, CA1, CA2, CA3, CAB39, CACNA2D1, CACNB1, CAMK2A, CAMK2D, CAND2, CANX, CAP2, CAPN1, CAPN3, CAPZA1, CAPZA2, CAPZB, CASQ1, CAT, CAV1, CAVIN1, CAVIN4, CBR1, CBR4, CCT2, CCT3, CCT4, CCT5, CCT6A, CCT7, CCT8, CD36, CDH13, CEP250, CES1, CFL1, CFL2, CHCHD3, CILP2, CKB, CKM, CKMT2, CLTC, CLU, CLYBL, CMBL, COL12A1, COL14A1, COL1A1, COL1A2, COL4A1, COL6A1, COL6A2, COL6A3, COMT, COPS4, COQ10A, COQ5, COQ6, COQ8A, COQ9, CORO6, COX4I1, COX5A, COX5B, COX6B1, COX7A1, CP, CPT1B, CPT2, CRAT, CRP, CRYAB, CRYZ, CS, CSRP3, CTSD, CYB5R1, CYB5R3, CYC1, DBI, DCN, DCXR, DDB1, DDX1, DDX3X, DECR1, DES, DHRS4, DLAT, DLD, DLST, DNM1L, DNPEP, DPP3, DPYSL2, DUSP3, DYNC1I2, ECH1, ECHS1, ECI1, ECI2, EEF1A1, EEF1A2, EEF1B2, EEF1D, EEF1G, EEF2, EEPD1, EHD2, EIF4A2, EIF4H, EIF5, EIF5A, ELOB, ENO1, ENO2, ENO3, EPB41, EPX, ESD, ETFA, ETFB, ETFDH, FABP3, FABP5, FBN1, FBP2, FERMT2, FETUB, FGA, FGB, FGG, FH, FHL1, FHL3, FKBP3, FLNA, FLNC, FMOD, FN1, FSCN1, FTH1, FTL, GAMT, GAPDH, GAPDHS, GART, GATD3, GC, GCC2, GCDH, GDA, GDI2, GLO1, GLOD4, GLUD1, GNB1, GOLGB1, GOT1, GOT2, GPD1, GPD1L, GPD2, GPI, GPT, GPX1, GPX3, GRHPR, GSN, GSTK1, GSTM1, GSTM3, GSTP1, GSTZ1, GYS1, H1-4, H2AC14, H2BC21, H3-3A, H3C1, H4C1, HADH, HADHA, HADHB, HAGH, HBA1, HBB, HHATL, HIBADH, HIBCH, HINT1, HMGB1, HNRNPA1L2, HNRNPA2B1, HNRNPA3, HNRNPH1, HNRNPK, HNRNPU, HP, HPX, HRC, HRG, HSD17B10, HSDL2, HSP90AA1, HSP90AB1, HSPA1A, HSPA2, HSPA5, HSPA8, HSPA9, HSPB1, HSPB2, HSPB6, HSPB7, HSPD1, HSPG2, IAH1, IARS2, IDH2, IDH3A, IDH3B, IDH3G, IMMT, IMPA1, IPO5, IPO7, ISOC1, ITIH4, KLHL40, KLHL41, KPNA3, KPNA4, KPNB1, KRT24, KRT31, KRT33A, KRT37, KRT83, L2HGDH, LACTB, LAMA2, LAMB2, LAMC1, LAP3, LDB3, LDHA, LDHB, LGALS1, LMCD1, LMNA, LMOD3, LONP1, LRPPRC, LRRC47, LTA4H, LUM, MAB21L1, MACROD1, MAP4, MB, MCU, MDH1, MDH2, ME1, MFAP5, MIA2, MIF, MPC2, MPI, MPST, MSN, MT-CO1, MT-CO2, MT-ND1, MT-ND5, MTCH2, MTHFD1, MTX2, MYBPC1, MYBPC2, MYBPH, MYH1, MYH13, MYH2, MYH3, MYH4, MYH6, MYH7, MYH7B, MYH8, MYH9, MYL1, MYL11, MYL2, MYL3, MYL5, MYL6, MYL6B, MYLK2, MYO1B, MYOM1, MYOM2, MYOM3, MYOT, MYOZ1, MYOZ2, MYOZ3, MYPN, NAMPT, NAP1L4, NDRG2, NDUFA10, NDUFA12, NDUFA13, NDUFA5, NDUFA8, NDUFA9, NDUFB10, NDUFB3, NDUFB5, NDUFB6, NDUFB7, NDUFB8, NDUFB9, NDUFC2, NDUFS1, NDUFS2, NDUFS3, NDUFS4, NDUFS7, NDUFS8, NDUFV1, NDUFV2, NEB, NID1, NIPSNAP2, NIT2, NME1, NNT, NOL3, NOSTRIN, NPEPPS, NQO1, NSFL1C, NT5C3A, NT5DC3, NUCLEOLIN, OBSCN, OGDH, OGN, OLA1, OPA1, ORM1, OXCT1, P4HB, PA2G4, PACSIN3, PADI2, PAFAH1B2, PAICS, PARK7, PC, PCBP1, PCMT1, PCYOX1, PDHA1, PDHB, PDHX, PDIA3, PDK4, PDLIM1, PDLIM3, PDLIM5, PDLIM7, PEBP1, PFKM, PFKP, PGAM1, PGAM2, PGK1, PGLS, PGM1, PGM2, PGM5, PGP, PHB1, PHB2, PHKA1, PHKB, PHKG1, PHYH, PKM, PLEC, PLG, PLS3, PNP, PPA1, PPIA, PPP1CB, PPP2CB, PPP2R1A, PRDX1, PRDX2, PRDX3, PRDX4, PRDX5, PRDX6, PRELP, PREP, PRKACA, PRKAR1A, PRKAR2A, PRPS1, PSMA1, PSMA2, PSMA3, PSMA4, PSMA5, PSMA6, PSMA7, PSMA8, PSMB1, PSMB2, PSMB3, PSMB4, PSMB5, PSMB6, PSMC1, PSMC2, PSMC3, PSMC4, PSMC5, PSMC6, PSMD1, PSMD11, PSMD12, PSMD13, PSMD14, PSMD2, PSMD3, PSMD4, PSMD6, PSMD8, PSME1, PSME2, PTGES2, PTGR2, PYGB, PYGL, PYGM, PZP, QDPR, RAB10, RAB11B, RAB1B, RAB5B, RACK1, RAD23A, RAD23B, RAN, RAP1B, RDX, RMDN1, RPIA, RPL13, RPL6, RPL7, RPLP0, RPS2, RPS3, RPS3A, RPS4X, RPS5, RPS7, RPSA, RSU1, RTCB, RTN2, RTN4, RYR1, SAMM50, SAR1B, SDHA, SDHB, SELENBP1, SERBP1, SERPINA1, SERPINB1, SERPINC1, SERPINF2, SERPING1, SERPINH1, SH3BGR, SLC25A11, SLC25A12, SLC25A13, SLC25A20, SLC25A3, SLC25A4, SLC25A6, SLC4A1, SMTNL1, SMYD1, SNTA1, SOD1, SOD2, SPR, SPTAN1, SPTBN1, SRL, ST13, STBD1, STIP1, SUCLA2, SUCLG1, SYCP1, SYNCRIP, SYNM, SYNPO, SYNPO2, SYNPO2L, SYPL2, TAGLN, TALDO1, TCAP, TCP1, TF, TGFBI, THBS4, THNSL2, THY1, TKT, TMEM109, TMEM38A, TMOD1, TMOD4, TNNC1, TNNC2, TNNI1, TNNI2, TNNT2, TNNT3, TPI1, TPM1, TPM2, TPM3, TPT1, TRIM72, TRIP11, TST, TTN, TUBA1B, TUBA4A, TUBA8, TUBB, TUBB2B, TUBB4A, TUBB4B, TUFM, TWF2, TXNL1, UBA1, UBA52, UBE2N, UCHL3, UGP2, UMPS, UNC45B, UQCRB, UQCRC1, UQCRC2, UQCRFS1, UQCRQ, USP14, USP5, VAPA, VCL, VCP, VDAC1, VDAC2, VDAC3, VIM, WDR1, XIRP1, YBX3, YWHAB, YWHAE, YWHAG, YWHAZ
Column: 12983_2019_312_MOESM1_ESM.xlsx-Identification-Unnamed_108

Genes (241): ACADM, ACADVL, ACTA1, ACTG2, ACTN3, ACTN4, ADSS1, AGL, AHCY, AHNAK, AHSG, AIFM1, AK2, AKR1A1, AKR1B1, ALB, ANKRD2, ANXA2, ANXA6, ANXA7, APOA1, APOOL, ARL6IP5, ATP2A1, ATP2A2, ATP5F1B, ATP5PD, BAG3, BIN1, BLVRB, BSG, C3, CA3, CACNA2D1, CAMK2D, CAND2, CAPN1, CAPZA2, CASQ1, CAT, CAV1, CAVIN1, CCT4, CCT5, CD36, CES1, CFL2, CKB, CKM, CLYBL, CMBL, COL1A2, COL6A1, COL6A2, COL6A3, COQ9, CORO6, CPT1B, CPT2, CRYAB, CSRP3, DECR1, DLAT, DLST, DPP3, ECH1, ECHS1, EEF2, EHD2, EIF4H, ENO1, ENO2, ENO3, ESD, ETFB, FGA, FGG, FHL1, FHL3, FLNA, FLNC, FN1, GAPDHS, GLOD4, GOT1, GPD1, GPD2, GPI, GPT, GPX1, GRHPR, GSTM3, GYS1, HADH, HBB, HNRNPK, HSD17B10, HSDL2, HSP90AA1, HSPA2, HSPA8, HSPA9, HSPB1, HSPB2, HSPB7, HSPD1, IARS2, IDH3G, IMMT, KLHL40, LDB3, LMCD1, LMNA, LTA4H, LUM, MAB21L1, MACROD1, MT-CO2, MT-ND5, MTCH2, MTHFD1, MTX2, MYBPC1, MYH2, MYH7B, MYH8, MYL1, MYL11, MYL3, MYOM3, MYOT, MYOZ1, MYOZ3, NDUFA10, NDUFA8, NDUFB10, NDUFB6, NDUFB9, NDUFS4, NDUFS7, NDUFS8, NID1, NIPSNAP2, NNT, NPEPPS, NQO1, OBSCN, OGN, PAFAH1B2, PARK7, PCBP1, PDHX, PDLIM1, PDLIM3, PDLIM7, PEBP1, PGAM4, PGK1, PGM5, PHB1, PHB2, PHKG1, PKM, PLEC, PNP, PPP1CB, PPP2CB, PPP2R1A, PRDX1, PRELP, PSMA3, PSMA4, PSMA5, PSMA6, PSMA7, PSMB1, PSMB2, PSMB3, PSMB5, PSMC2, PSMD1, PSMD13, PSMD14, PSME2, PYGM, QDPR, RAB10, RMDN1, RPS2, RPS4X, RPS5, RPS7, RPSA, RSU1, RTN2, RYR1, SAMM50, SCN2A, SDHA, SDHB, SELENBP1, SLC25A11, SLC25A12, SLC25A20, SLC25A3, SLC4A1, SMYD1, SOD1, SRL, STIP1, SUCLA2, SYNM, SYNPO, SYNPO2, TCAP, TGFBI, TMEM109, TMOD4, TNNC1, TNNT1, TNNT3, TPI1, TPM1, TPM4, TPT1, TRIM72, TST, TTN, TUBB4B, TXNL1, UBA1, UQCRC1, UQCRFS1, USP5, VAPA, VCP, VDAC2, VIM, YBX3, YWHAE, YWHAG
Column: 12983_2019_312_MOESM1_ESM.xlsx-Quantification-Unnamed_6

Genes (81): ACAA2, ACADSB, ACAT1, ACO2, ACSL1, ALDOA, ATP5F1A, ATP5F1B, ATP5F1C, ATP5PB, ATP5PO, CD36, CKM, CKMT2, CPT1B, CPT2, CS, CYC1, DLST, ECHS1, ECI1, ECI2, EHD2, FBP2, FH, GOT1, GOT2, GPI, GYS1, HADH, HADHA, HADHB, HSD17B10, IDH2, IDH3A, IDH3B, IDH3G, LDHA, LDHB, MDH2, ME1, MT-CO2, MTCH2, NDUFA10, NDUFA9, NDUFB10, NDUFB9, NDUFS1, NDUFS2, NDUFS3, NDUFS8, NDUFV1, NDUFV2, NNT, OBSCN, OGDH, PDHA1, PDHB, PDK4, PFKM, PGAM2, PGK1, PGM1, PGM2, PKM, PYGB, PYGM, SDHA, SDHB, SLC25A11, SLC25A13, SLC25A20, SLC25A3, SLC25A4, SLC25A6, TPI1, UQCRC2, UQCRFS1, VDAC1, VDAC2, VDAC3
Column: 12983_2019_312_MOESM1_ESM.xlsx-Quantification-Unnamed_99

Paper: PMC6503430
